Paper: PMC5557884
Source: Rummagene, which extracts columns of genes from supplementary tables. Genes are given as human symbols even where the study used another organism, and not in the table's order.

Column: 41598_2017_8432_MOESM1_ESM.doc-0-Gene_Name
Caption: Dataset 1
Genes (114): PON1, F2, FN1, AGT, CA1, CDH5, SERPINA1, SAA4, FGG, CST3, MASP1, C9, A1BG, MASP2, NRP2, F10, C1QA, C1QB, CFH, PON3, APOL1, SERPINA10, ECM1, HABP2, TF, ITIH2, ORM1, APOM, BCHE, C8A, IGFBP3, RBP4, AHSG, SERPINF2, LPA, CD5L, HSPA5, IGFALS, F9, PROCR, GC, SERPINF1, AFM, APOD, ICAM1, APOB, VASN, APOC4, LGALS3BP, A2M, APOA4, CD44, AMBP, HPX, APOC1, PLG, C4B, C7, SERPINA5, LCAT, CFI, CAMP, SERPINA7, APOH, CFB, APOC2, SHBG, LBP, F5, APOF, HP, PROS1, C5, F12, KNG1, SERPING1, CPB2, LUM, LRG1, PROC, SELL, APOC3, FGA, GSN, C4BPA, PRTN3, PLTP, APOE, C1R, CLU, CP, C1QC, APOA1, CFD, SERPINC1, FETUB, S100A9, C1S, F11, VTN, SERPIND1, CNDP1, B2M, ITIH1, C3, SERPINA4, FBLN1, AZGP1, HBA1, C2, APOA2, ALB, HRG, TTR
